Paper: PMC3447135
Gene lists read by software from the paper's tables and supplementary files (Rummagene). Names were converted to human gene symbols, whatever the organism studied; row order is not kept.

Column: 12265_2012_Article_9389.nxml--Marker
Caption: markers on all CDCs (n = 22) and a subset of EDCs (n = **3**)  Cell surface markers on EDCs and CDCs from atrial and ventricular biopsies, analysed using flow cytometryCD117 (c-kit)CD45CD31CD34CD133CD90CD105
Genes (5): PECAM1, PTPRC, CD34, THY1, PROM1
